Source: Rummagene, which extracts columns of genes from supplementary tables. Genes are given as human symbols even where the study used another organism, and not in the table's order.

Genes (8): FASLG, GATAD2B, GTPBP10, KRIT1, ST3GAL6, TIMP3, YOD1, ZNF367
Column: 12672_2025_Article_3263.nxml-Table_1-Gene

Genes (14): ABHD10, ANKRD46, AP1AR, ARHGAP24, CPEB3, DUSP8, LIFR, NIPAL1, RAVER2, SESTD1, SOWAHC, THRB, TIMP3, ZNF704
Column: 12672_2025_Article_3263.nxml-Table_3-Gene

Genes (8): GATAD2B, GTPBP10, IL12A, KRIT1, ST3GAL6, TIMP3, YOD1, ZNF367
Column: 12672_2025_Article_3263.nxml-Table_4-Target_gene

Paper: PMC12474789
